Source: Rummagene, which extracts columns of genes from supplementary tables. Genes are given as human symbols even where the study used another organism, and not in the table's order.

Genes (6): ABL1, DEK, FGFR1, NUP214, PCM1, SET
Column: Table_3.docx-0-Gene

Paper: PMC10987735
